Gene lists read by software from the paper's tables and supplementary files (Rummagene). Names were converted to human gene symbols, whatever the organism studied; row order is not kept.

Genes (795): SCG3, PRR5L, ICAM5, C7, EIF4EBP1, FZD10, CRYBG2, KCNG1, ANG, IGFBP3, MYO3A, CDKN2D, FBXL19, TMEM91, ZNF395, ENO2, AK5, RHOV, UFSP2, HRK, ZP1, GAL3ST3, GPR161, LRRC38, GFRA3, HNF4A, SYP, ANXA3, LAMP5, P4HA1, CECR2, IL21, SDR9C7, SLC16A8, MYB, CACNA2D2, INSC, SIGLEC6, DMRT2, PGK2, C16orf90, RNASE4, MT1E, SFRP2, RHEBL1, LONP1, BHLHE40, OR5AR1, NXPH4, MYOM2, RNASET2, CFAP70, BRSK2, ROBO4, PLIN2, ICAM1, ARLN, TNFAIP3, C6orf132, UGT1A9, BCKDHA, GLRB, GDF1, DDX41, ELANE, FBXL16, FHDC1, SFTPA1, KLHL31, SSTR5, MT1F, COL17A1, CRYBA2, GPI, OR4Q3, RCOR2, GAB4, SMO, TTC24, PGLYRP2, SLC8A2, OR7G1, KDM4B, CD300A, IL24, AIRE, CABP2, CDHR5, CPLX2, DNAJC28, SRD5A3, EXOC3L2, SLC24A4, SSU72, SLC8A3, SRCIN1, TOGARAM2, RUNX3, LILRA3, TMEM45A, ADRB1, GFRA2, SFN, DENND6B, GCH1, CELF4, SLA, WDR74, ZNF114, GAPDH, EFNA3, ACOT4, WIF1, OR2AE1, KMT5C, NDP, RRAS, H4C16, INHBB, KDM3A, ICA1, KRT16, PLA2G4F, GCM2, DDIT4, NKAIN1, ADRA1D, ZNF140, CFAP54, ZSWIM5, ASPDH, PPFIA4, ST3GAL6, TNNT2, POU3F3, BNIP3L, TEC, MAGEA12, LYSMD3, LCE3A, SLC10A4, C11orf96, AGXT2, UBR2, TRIM9, PNMA3, SERPINE1, CCL5, MT1B, KCNIP2, MARCHF3, KRTAP19-2, SEMA4B, MPI, KLHDC7B, MAST4, MAP3K7CL, C10orf95, ALDOC, NEDD4L, OR4K14, SYTL3, MAOB, KRTAP4-8, ANGPTL5, CD33, AFAP1L1, RNASE3, CCDC38, OR6C74, LRIG1, HK2, EFNA4, PTPRB, KNG1, OR5H6, TSSK3, MTSS1, CX3CL1, FAM153A, SLFN12L, SIGLEC11, ELAVL4, ILDR2, ERO1A, COG7, BCOR, ASB12, HEPN1, SLPI, GABRG2, LDHA, SLC2A6, ABCC8, TRIM17, IGFL1, ALDH5A1, DBNDD1, PRKAA2, NPR3, NCKIPSD, CDON, SLCO4A1, EPOR, FBXL17, SLAMF9, AANAT, CSF2RA, ARHGAP45, FBXL13, ARG1, MSS51, HLA-DQB1, HPN, MTFP1, TSSK2, SOX18, ASB18, OR4M1, BIRC3, BTNL9, SPACA5, JAM2, AJM1, RRAGD, LTA, ULBP1, MXI1, OR12D3, VEGFA, ADAM8, HOMEZ, ASIC3, SPP2, ADGRB3, CARD14, SEC14L2, SYT7, RAB21, CADPS2, CYRIA, PPCDC, SLC35F3, SRY, IL9, MAP3K15, MTMR8, TAS2R5, KCTD11, OVCH1, PCBP3, CEACAM20, NKX6-2, MAP4K1, LRRC3, LRRC39, TFAP2B, NSG2, FBP2, LCE4A, BMP3, MT1A, KCNJ18, LIN28A, C1QL1, PHGR1, ERRFI1, RAB20, SLC25A41, KLHL32, PLAT, OR9H1, C10orf67, CRIP2, NBPF12, ANKRD37, ANGPTL1, GALNT17, NDRG1, UGT1A8, SLC16A3, GPM6B, ATP2B3, NPPB, MNDA, NARF, DAND5, GSTT1, TG, SNX33, YEATS2, CRLF2, RDM1, SLC36A3, ESM1, SLC2A5, ABCA13, VKORC1, RGS9BP, STBD1, CDH9, SLC6A8, CLIC6, AGPAT5, OR5D14, PGAM2, FAM43B, SPINK4, ZC2HC1B, KDM4A, RALYL, GDNF, P4HA2, OR52N5, ACSM2A, NRARP, DENND2A, MPP2, CGN, RTN4R, MEIOB, B3GNT4, NIM1K, PALMD, PDLIM4, F8, KCNJ12, RHPN2, OR2T34, RBM44, SPACA4, EGLN1, PGAM4, SLC38A5, TRIM49, CA10, ASB13, DOK5, CSPG5, COXFA4L2, SSX2, EDARADD, SYCE1, CHRNA2, EN1, SLITRK2, FAM162A, PRTN3, NAGS, CYP11B2, DDTL, LRGUK, PWWP3B, C4orf36, PRELID2, FETUB, NXN, PCDHA11, WDR54, BEND6, PHYHIPL, GJA9, FER1L5, TLE2, INA, MREG, FGF3, TMEM158, PGK1, PRR32, MYH7, TXNIP, LRRC14B, LYPD3, CA13, INSIG2, ESRP1, CLCNKA, TEX28, CCNA2, PYY, RNF123, CA12, TCHH, CLEC3B, APBA2, RAB33A, HAS2, PTGIS, RAB6B, HHATL, LOXL3, ARRDC3, GDF2, TCAF2, CFAP96, DLL3, SPRR2A, TSSK1B, S100A9, NTNG2, RPH3A, BICDL2, OR8B12, PPP1R16A, HOXA4, OR5J2, SLC2A14, RDH16, ADAMTS15, SCARB1, MAS1L, TAS2R42, IMMP2L, CLEC17A, TAGLN3, ABCA3, FAM180A, GBE1, BEND5, STC2, RAC3, TM4SF1, HSPA6, ESR2, ASB15, AK4, OR2T33, SLAMF8, SSX5, SLC10A6, INSR, HLA-DOA, PLOD2, GPR15, VWA5B2, SMIM23, MEI1, RBP7, MGAT3, L1CAM, LRRC55, GNMT, GABRB2, CCL28, ETNK2, GIMAP8, LCE1B, OR7G2, WFDC3, RPRML, SPAG4, PLAUR, IFT70A, ENO1, HBA2, SSX1, GRXCR1, SERPIND1, TAS2R41, SLC25A36, AQP4, OR10Q1, CSF2, ENPP3, ARHGEF16, LY6K, HSPA12B, TBX21, FOXG1, NFATC2, WFDC8, THAP3, PDK2, CSH2, CLMB, THAP2, TBC1D26, FSD2, H2AC11, PGF, ARFGEF3, IGFL2, SPMAP2, OR2AG1, ARL10, WDR86, SLC5A5, LDAF1, ADCY1, C8orf74, HCFC1R1, PSMA8, APOD, TGM3, UPK1A, CHRM4, RIMS1, DQX1, IGSF6, C6, KCNJ6, POU3F2, TSHB, KDM7A, ZP2, UNC5A, SAMD3, CRIP1, ZDHHC9, SPATA46, RTP2, OR4D11, FRS3, INHBC, LPAR4, CCDC60, RDH12, BBS1, KIAA1191, IL7, C22orf42, MPP3, FGF11, S100B, UGT1A6, GABBR2, BTN1A1, CARHSP1, STMN3, PHGDH, C19orf38, SIGLEC5, ENTPD8, HLA-DRB5, CABP1, SYN1, CLDN4, ATP4A, PTPRF, PTTG1IP, NSG1, ZC3H6, ASTL, MSI1, H4C4, C17orf78, LAMB4, VPS37D, RGR, GRAPL, PNRC1, BCKDK, HLA-DQB2, FSTL3, ROPN1L, TBX6, PCP4L1, VAT1L, TFR2, OR2AG2, TMEM145, KRTAP10-4, TNNI3, ST18, HPCA, GIT1, NLRP14, KISS1R, ITGAX, SLC36A2, DHRS13, RBPJL, PRSS54, ARVCF, CCDC3, PRSS53, RIMS4, ERGIC3, CHCT1, NOG, STAG3, IMPG2, TRIM6, COX4I2, OR4M2, PRKAR2B, IGDCC3, RASL12, CPAMD8, CCL15, ISG20, MYCT1, GPR45, NUDT18, ZNF396, ACSM6, NPVF, CCIN, BIK, RNF125, KIAA0319L, PABPN1L, RASSF7, ADRB2, FAM163A, SLC9A2, SYT8, ZBED8, SLC43A1, OR1A1, TNFAIP2, IGFBPL1, DTHD1, FN3K, CAMK1G, COL25A1, VSTM2L, COXFA4L3, VRTN, TNR, CCNG2, TREM1, KANK4, IGFL4, RPS17, PTK6, SFTPD, IRF2BP2, H2AC13, SOX3, KRTAP13-4, NLRP10, TUT1, ASCL2, SPMIP9, CIART, PDK1, IRGM, CXCL8, OTX1, VLDLR, GIMAP7, TLR9, LOXL2, GPR160, ADRA2C, MIF, MT1X, KLF10, CCDC85C, SYNGR3, MAP2K1, IL4I1, TGM7, PKIA, CERS1, CERCAM, OR5K4, CNTN4, BMP2, NICOL1, GAREM2, ALDOA, H4C13, PFKFB4, SULT4A1, SLC1A1, DMRT1, OR5AK2, DDIT4L, IL1B, LIPG, CSF3, NDNF, AMBN, HCLS1, LYPD1, LCE2A, HYAL3, PRSS55, LST1, PABPC5, ADAM28, S100A10, TXNDC8, CLDN19, KRTAP25-1, BOD1L2, DHRS2, APLN, NR1D1, HDHD5, ANKRD18B, HTN1, VSIG1, EPB41L4A, SDR16C5, F12, SAP30, G0S2, CCNA1, RAX, LHX2, COBL, HES4, MUC1, DGKA, BTK, SLC24A3, LOX, FAM131A, FOXL1, NLRP11, FAM3D, NFIL3, VWC2, PGAM1, AARD, EQTN, PCDHGB1, KRTAP9-1, MYH8, ENO3, RTN2, RBM20, PLOD1, H1-3, DOK2, GASK1A, FADS6, SLC16A9, NECTIN4, TNIP1, CALHM6, MAB21L2, KCNIP1, ANGPTL4, LRRC25, FNDC11, ICOS, ADAMTS4, MYBPC2, PRSS57, LHFPL5, H1-1, GPR157, PNMA2, TREH, GBX1, JAK3, WFDC10B, PIK3IP1, ITGB4, ASB16, CLIC5, CA1, TNNT1, TTC23, SPINK5, PGCKA1, SEMA7A, ASCL3, NDRG2, BNIP3, RASGRP2, ZNF185, PFKFB3, GCM1, RNF122, SYNPO, MESP1, CA9, HOXB9, COG6, ALDH8A1, DEFB129, CLEC18C, TEK, TTLL11, FAM168A, OR52N4, MYO1G, CLDN18, SOX17, UGT3A2, KRT19, HOXA1, IL17C, BAIAP2L2, LSR, KCNU1, TMEM74B, PLAAT1, GCNT2
Column: EMBJ-42-e114032-s004.xlsx-Sheet1-Unnamed_2
Caption: and fibroblasts, which are three major types of cells in tumor (Figs 1B and **EV1**)  Dataset EV1  Click here for additional data file

Genes (23): ADAM11, RIMKLA, NEDD4L, ALDOC, MTMR7, TSC22D3, TBC1D3D, LBHD1, PRICKLE3, VCAN, DISP2, PDLIM5, SPATC1L, FRMD8, CYP27B1, ABHD4, C2orf42, ZNF250, SHANK1, IDI1, HGS, MARCO, ARTN
Column: EMBJ-42-e114032-s009.xlsx-Sheet1-Unnamed_1
Caption: hypoxia but downregulated by treatment with two different siRNAs against SREBP2 (Fig 2C, Table **EV1**)  Table EV1  Click here for additional data file

Genes (23): HMGCR, RIPK3, GOLGA1, DMWD, PRX, SPON2, ZNF429, MVD, CYP51A1, ATG4A, PIPOX, SIGIRR, TFAP2A, CACNA1B, ACAD8, TSPYL2, LRIG1, IGHMBP2, ADAMTS4, MECP2, NLGN2, VPS9D1, ALG14
Column: EMBJ-42-e114032-s009.xlsx-Sheet1-Unnamed_2
Caption: hypoxia but downregulated by treatment with two different siRNAs against SREBP2 (Fig 2C, Table **EV1**)  Table EV1  Click here for additional data file

Genes (23): S100A13, AMY2B, ATP2A1, ZNF547, TTC9C, TLE3, SLC15A2, ACADSB, GOLT1B, ADCK5, KAT2B, MVK, HMGCS1, ZBTB49, MEGF6, SSH3, LRRC17, DENND6B, NOSIP, CCDC9B, DNAH1, PTPN23, PLEKHM1
Column: EMBJ-42-e114032-s009.xlsx-Sheet1-Unnamed_3
Caption: hypoxia but downregulated by treatment with two different siRNAs against SREBP2 (Fig 2C, Table **EV1**)  Table EV1  Click here for additional data file

Genes (23): DGKG, TUBA1A, ZC3H12A, KCNQ1, MFAP2, SWI5, CCL3L3, MXD3, AJM1, BTBD9, SEMA7A, TMEM120A, EHMT1, NT5DC3, APLP1, LSS, HSD17B7, SLC9C2, ZNF66, RAD51B, ACAP1, GORAB, PNPLA2
Column: EMBJ-42-e114032-s009.xlsx-Sheet1-Unnamed_4
Caption: hypoxia but downregulated by treatment with two different siRNAs against SREBP2 (Fig 2C, Table **EV1**)  Table EV1  Click here for additional data file

Genes (22): MROH1, SMAD6, TMEM53, SYNGAP1, MAP3K12, PRAG1, NAA80, HSPA2, DHCR24, GPR155, SERF1A, NHSL3, ACAT2, BTD, RFX2, CHD2, ZNF782, VAMP1, FASN, ZDHHC18, PACS1, ARHGAP27
Column: EMBJ-42-e114032-s009.xlsx-Sheet1-Unnamed_5
Caption: hypoxia but downregulated by treatment with two different siRNAs against SREBP2 (Fig 2C, Table **EV1**)  Table EV1  Click here for additional data file

Genes (40): AADACL4, NFE2, RUNX2, MTM1, GBE1, LSP1, DUSP5, CIART, TMEM200A, STARD4, RGS16, SORBS2, XRRA1, FIBIN, IL17C, PLSCR4, NUPR1, IZUMO4, DHRS3, DPH6, ANXA4, H1-8, OSR1, HMGCR, BPIFC, SLC6A8, AHSG, C11orf91, CACNA1C, PDE4DIP, NANOS1, KREMEN2, MC3R, ENO2, GPR146, CIBAR2, PRSS8, RAB37, CSRNP3, CD300C
Column: EMBJ-42-e114032-s014.xlsx-Sheet1-Table_EV3_List_of_530_Hypoxia-Response_Genes_Used_in_Kaplan-Meier_Survival_Analysis_of_Prognosis_Data_in_TCGA
Caption: control, according to the results of our previous microarray analysis of THP‐1 cells (Table **EV3**)  Table EV3  Click here for additional data file

Genes (43): MCCD1, KAZALD1, RAB7B, KRT35, WASF3, PSG5, CD69, ANXA8L1, IL24, CWH43, FIGN, CFAP54, C1R, SLC7A14, LSS, CASQ1, DIP2C, NARF, CKB, DYDC1, GBP1, S100A10, EPX, BRSK2, HMGCS1, TSPAN7, ZNF160, TMEM26, HAVCR2, SULF2, SLC13A1, SPAG4, OLFM1, GPR37, ABCC11, PNCK, RGS9BP, B3GALT2, PDK1, NHSL2, OTOGL, MUC7, FAT4
Column: EMBJ-42-e114032-s014.xlsx-Sheet1-Unnamed_1
Caption: control, according to the results of our previous microarray analysis of THP‐1 cells (Table **EV3**)  Table EV3  Click here for additional data file

Genes (39): PFKFB4, LTBP1, OLIG2, C12orf75, APBA1, C2orf72, TSTD1, SLC15A1, WDR74, BANF2, CNKSR2, MVD, SYNE1, DIRAS3, NLGN1, CYP51A1, HBG1, IL26, RASGRF2, ZNF20, SLC7A9, P4HA1, BTBD8, SPANXN3, CATSPER1, TMEM45A, EREG, RHOV, PSG6, FBXL16, DYRK3, KCNA7, HMGCS2, CDH13, FIGNL2, GPR61, KRTAP6-2, NCF1, SCNN1B
Column: EMBJ-42-e114032-s014.xlsx-Sheet1-Unnamed_2
Caption: control, according to the results of our previous microarray analysis of THP‐1 cells (Table **EV3**)  Table EV3  Click here for additional data file

Genes (35): PHACTR1, NCF2, LAMA1, POTEA, WDR88, OR2L13, GPRC5C, SLCO4C1, ERG28, TTBK1, TBC1D28, KCNC2, TMSB15A, APLN, SPP1, CBLN3, IL7, HDAC7, SLC24A3, GH2, SCT, CNR1, EVPLL, CFAP91, PTPRH, FCER1A, P4HA2, RASSF10, NMUR1, CDH20, RIMKLA, DNAH12, LMTK3, ZNF248, ACAT2
Column: EMBJ-42-e114032-s014.xlsx-Sheet1-Unnamed_3
Caption: control, according to the results of our previous microarray analysis of THP‐1 cells (Table **EV3**)  Table EV3  Click here for additional data file

Genes (37): TNFRSF25, RLF, C10orf67, DBNDD1, FOXL2NB, FDFT1, GPRIN2, DPM2, SELP, CLMB, EDN2, ZNF395, FADS1, TBC1D30, MYLIP, KDM3A, CDHR1, GJA1, INCA1, SPRY1, ACSS2, WFDC6, APLNR, LAMB4, PPFIA4, RBFOX1, MROH2A, SLC26A11, HPCAL4, OR52B4, MAB21L1, PTPRU, PKP3, NDRG1, CC2D2A, PAX6, TUBB3
Column: EMBJ-42-e114032-s014.xlsx-Sheet1-Unnamed_4
Caption: control, according to the results of our previous microarray analysis of THP‐1 cells (Table **EV3**)  Table EV3  Click here for additional data file

Genes (40): TNNT1, MADCAM1, SEPTIN4, PLEKHA2, NEDD4L, SEMA3E, MYO16, DCLK1, GRIN3B, SLC2A1, TBC1D8B, ARG1, TIMP3, OR52E2, MIPOL1, NPR1, FADS2, PPP1R3G, KIF2B, HSD17B7, FMN2, BICDL2, CDHR3, EFNA3, ZNF436, TXNIP, AK4, C10orf71, SPRY3, ADM, FGF5, RBPMS, C4orf17, GLIS2, CPAMD8, HES4, WNT11, LBX2, PBOV1, INMT
Column: EMBJ-42-e114032-s014.xlsx-Sheet1-Unnamed_5
Caption: control, according to the results of our previous microarray analysis of THP‐1 cells (Table **EV3**)  Table EV3  Click here for additional data file

Genes (36): SLC2A3, PPP3R2, FAM162A, MYO1B, GLP2R, ALDOC, HSH2D, ADORA1, HIGD1C, SERPINA11, CDKN1C, WNT7A, LDHA, FGF6, BCO1, DDIT4, GRM5, PLEKHG4B, ARHGAP29, CCDC74B, TP53AIP1, PCDHB15, KISS1R, OR56A5, EGR1, ZNF483, NPTX1, UBTFL1, INSIG1, NEDD9, C6orf141, TFPI, C10orf90, GABRE, SRPX, CPLX2
Column: EMBJ-42-e114032-s014.xlsx-Sheet1-Unnamed_6
Caption: control, according to the results of our previous microarray analysis of THP‐1 cells (Table **EV3**)  Table EV3  Click here for additional data file

Genes (39): TPO, GLUL, CEBPE, NEUROD4, ELMOD1, CPSF4L, SRPX2, RPS29, GPR15LG, GUCA1C, IDI1, MMEL1, GAL3ST4, MYO1D, ZC2HC1A, BEND5, H1-1, ADM5, SLC45A3, OR5J2, ASB11, PLEKHG5, PRG2, FGF7, TM7SF2, LGSN, CCKBR, ZNF599, INSIG2, KIT, RCOR2, MAP1A, PDCD1LG2, WHRN, NPY, ADSS1, ULBP2, ALOX5, RSKR
Column: EMBJ-42-e114032-s014.xlsx-Sheet1-Unnamed_7
Caption: control, according to the results of our previous microarray analysis of THP‐1 cells (Table **EV3**)  Table EV3  Click here for additional data file

Genes (37): LOXL4, PLEKHM3, OR7G1, TRIML2, HK2, CCNG2, NRK, SMIM24, PDCL2, SH2D6, AFM, REG3G, CEP112, BNIP3, NEUROG1, RAB27B, MSMO1, DLGAP2, KLHDC7B, CCSER2, POU2AF2, ASB18, MAP6, GARNL3, DGAT2L6, SRY, UMODL1, ISL1, XIRP2, ANKRD17, ZNF654, MYO1G, FGFR3, CRNN, ELOVL6, RTN4R, IFNA21
Column: EMBJ-42-e114032-s014.xlsx-Sheet1-Unnamed_8
Caption: control, according to the results of our previous microarray analysis of THP‐1 cells (Table **EV3**)  Table EV3  Click here for additional data file

Genes (37): ANKRD37, ADGRE3, MAP7D2, OSCP1, RHEX, FHAD1, HLA-DPB1, SLC6A13, PLOD2, CSF1R, ATP8B3, ITGB3, DSG1, NEXN, MST1, KLK11, TSC22D3, GZMB, RUNX1T1, SIX1, VEGFA, ADGRG5, PDE11A, CEP164, SSU72, CD300A, N4BP2L1, RGS1, TMEM191B, DHCR7, RAB33A, AGBL4, BNIP3L, GATA2, C11orf86, TENT5C, PRSS35
Column: EMBJ-42-e114032-s014.xlsx-Sheet1-Unnamed_9
Caption: control, according to the results of our previous microarray analysis of THP‐1 cells (Table **EV3**)  Table EV3  Click here for additional data file

Paper: PMC10646561
